Paper: PMC11954783
Source: Rummagene, which extracts columns of genes from supplementary tables. Genes are given as human symbols even where the study used another organism, and not in the table's order.

Column: 12672_2025_Article_2128.nxml-Table_1-Gene_name
Genes (9): TP53, CDKN2A, RB1, TERT, FGFR3, HRAS, PTEN, ERBB2, PIK3CA

Column: 12672_2025_Article_2128.nxml-Table_2-DNA_methylation
Genes (8): CDH1, HOXA9, PTEN, MGMT, TWIST1, CDKN2A, RASSF1, SOX17
